Gene lists read by software from the paper's tables and supplementary files (Rummagene). Names were converted to human gene symbols, whatever the organism studied; row order is not kept.

Genes (6): CYP11B2 CYP17A1 HSD3B2 HSD3B1 AKR1C3 CYP11B1
Column: v1.xml-Table_2-Gene_of_interest

Paper: PMC2673546
